Paper: PMC10208938
Source: Rummagene, which extracts columns of genes from supplementary tables. Genes are given as human symbols even where the study used another organism, and not in the table's order.

Column: mmc1.docx-0-Gene
Caption: Multimedia component 1
Genes (5): CASP3 CES1 EGFR GAPDH TOP1MT
